Gene lists read by software from the paper's tables and supplementary files (Rummagene). Names were converted to human gene symbols, whatever the organism studied; row order is not kept.

Genes (11): ATG7 ATM AURKA BACH1 BCAT2 BID BNIP3 BRD2 BRD3 BRDT BRPF1
Column: 41598_2024_82233_MOESM1_ESM.pdf-20-CA9

Genes (11): BIRC2 DDX3X DNMT3A IDH1 LIG4 MKI67 MME MS4A1 SELE TGFB2 TLX1
Column: 41598_2024_82233_MOESM1_ESM.pdf-20-PLAU

Genes (11): BAG3 BCL10 BIRC6 DAPK1 IKBKB IL2RA IRF1 NOS2 PIK3R1 RIPK2 SP1
Column: 41598_2024_82233_MOESM1_ESM.pdf-20-IFNA1

Genes (10): BMP2 CASP10 CCL3 CCR6 EGF IKBKG IRF1 NPPA PTX3 ZFP36
Column: 41598_2024_82233_MOESM1_ESM.pdf-20-F2

Genes (11): H2AC4 H2BC5 H3C12 H3C2 H3C3 H3C4 H4C11 H4C2 H4C3 H4C8 H4C9
Column: 41598_2024_82233_MOESM1_ESM.pdf-20-H2BC4

Genes (12): ATR BDNF BNIP3 CASP12 CAV1 CSF2 EPO HGF IGFBP3 KIT STK11 STK3
Column: 41598_2024_82233_MOESM1_ESM.pdf-21-TFPI

Genes (10): AMN ANO6 AQP3 AQP5 AQP8 ASNS ATF2 ATG13 ATG3 BMAL1
Column: 41598_2024_82233_MOESM1_ESM.pdf-21-ATG4D

Genes (13): ALCAM AURKA CDKN3 GSK3B ICOSLG IL17A MYCN SNCA SST TCL1A TGFA THPO TLR3
Column: 41598_2024_82233_MOESM1_ESM.pdf-21-HLA-G

Genes (10): C1QBP CCNB1 DNM1L F8 GSDME HIPK2 PRKCA STAT1 TERT VHL
Column: 41598_2024_82233_MOESM1_ESM.pdf-21-ENDOG

Genes (8): AHR BAX EEF2 G6PD GJA1 TSC2 VCP VIM
Column: 41598_2024_82233_MOESM1_ESM.pdf-21-DRD_2

Genes (10): ACTA1 BCL2L1 IL3 NAGLU NOS3 PTPN11 REN SOD1 STAT4 TYMS
Column: 41598_2024_82233_MOESM1_ESM.pdf-21-IL13

Genes (10): H2AC6 H2AC7 H2AJ H2AZ2 H2BC1 H3C10 H3C14 H4C12 H4C14 H4C5
Column: 41598_2024_82233_MOESM1_ESM.pdf-21-H2BC9

Genes (10): C1QBP CRADD CXCL2 DNM1L F2 FLT3 FN1 H2AX NPM1 SELL
Column: 41598_2024_82233_MOESM1_ESM.pdf-22-CCL3

Genes (7): ABCC1 ACO1 ACOT1 ACSL3 AEBP2 AGPS ALB
Column: 41598_2024_82233_MOESM1_ESM.pdf-22-ALOXE_3

Genes (10): BMP2 BMP6 CD80 CHGA HDAC9 HSPA5 PDGFB SERPINE1 THBD THBS1
Column: 41598_2024_82233_MOESM1_ESM.pdf-22-CALM1

Genes (8): ACTC1 CDK4 HSPA4 IFI27 NGFR PAK2 SCN5A STK3
Column: 41598_2024_82233_MOESM1_ESM.pdf-22-NR4A1

Genes (9): BGLAP CALCA IRF3 JAK2 MAPK3 MB RETN RTEL1 SGCA
Column: 41598_2024_82233_MOESM1_ESM.pdf-22-MIR146_A

Genes (10): H2AC8 H2BC3 H2BC6 H3C11 H3C6 H3C7 H3C8 H4C13 H4C4 H4C6
Column: 41598_2024_82233_MOESM1_ESM.pdf-22-H2BC1_1

Genes (8): CHEK1 FAIM2 ITPR1 PIM1 PLK1 SFRP1 SHC1 STAT6
Column: 41598_2024_82233_MOESM1_ESM.pdf-23-SFTPD

Genes (10): CASP7 CD209 CSF1R DSE FYN IL18 IL5 LEP MPL TYR
Column: 41598_2024_82233_MOESM1_ESM.pdf-23-NTRK2

Genes (7): ATG5 CXCR4 IL13 KLHL9 KRT18 PSEN1 TLR2
Column: 41598_2024_82233_MOESM1_ESM.pdf-23-IRF3

Genes (8): COL1A2 ERAP1 HIF1A MMP2 MPO NR3C1 SELP THBD
Column: 41598_2024_82233_MOESM1_ESM.pdf-23-LITAF

Genes (7): H2AB1 H2BC26 H2BC7 H2BC8 H3C13 H3C15 H4C15
Column: 41598_2024_82233_MOESM1_ESM.pdf-23-H2BC1_7

Genes (10): BCAP31 CRP EP300 ESR2 EZH2 GSN IER3 JAK1 PRKCI PTPN13
Column: 41598_2024_82233_MOESM1_ESM.pdf-24-UNC5B

Genes (13): ANK2 CCND2 CCR6 CD2 CR2 CTSD G6PD IL6ST ITGAL KRT19 NR3C1 PLAUR TNFSF11
Column: 41598_2024_82233_MOESM1_ESM.pdf-24-MPO

Genes (12): ATR BCL6 CDH1 CTSD ESR2 KIT NLRP1 PLK1 PRF1 PRPF8 TPM1 TSC2
Column: 41598_2024_82233_MOESM1_ESM.pdf-24-TAFAZ_ZIN

Genes (10): APOE APOH BAK1 CASP4 IFNGR1 IL23R INSR RYR1 STEAP4 UMOD
Column: 41598_2024_82233_MOESM1_ESM.pdf-24-C1QTN_F2

Genes (8): ALK BIRC2 BIRC3 BRCC3 E2F4 JUN RIPK3 VIM
Column: 41598_2024_82233_MOESM1_ESM.pdf-24-CAPN1

Genes (8): BRAF CCR6 CDK6 GAPDH MMP2 NOS3 RFFL VHL
Column: 41598_2024_82233_MOESM1_ESM.pdf-25-RPS6K_B1

Genes (10): ABCC1 ABCG2 BSG GAPDH GPC3 HSPA4 HSPB1 MMP14 STAT5A TRG
Column: 41598_2024_82233_MOESM1_ESM.pdf-25-BAP1

Genes (8): ACTN2 ADA BCR CREB1 IL15 INS PDCD1 WWOX
Column: 41598_2024_82233_MOESM1_ESM.pdf-25-PDCD1_0

Genes (9): ACE2 BID CST3 EDN1 IL12A LCN2 PTGS1 PTPRC TLR9
Column: 41598_2024_82233_MOESM1_ESM.pdf-25-CDKN2_B-AS1

Genes (7): GLMN IRGM LY96 NINJ1 SUGT1 TLR8 TUBB6
Column: 41598_2024_82233_MOESM1_ESM.pdf-25-UBE2_D2

Genes (9): ACIN1 BMP6 DAPK2 FGF2 LCK LMNA PCSK9 PTPRC TNNI3
Column: 41598_2024_82233_MOESM1_ESM.pdf-26-DEDD

Genes (11): ACE CD81 CD86 EPHA2 F2 IL21 ITGB4 MSN P2RX7 PRKDC PTPN22
Column: 41598_2024_82233_MOESM1_ESM.pdf-26-S100B

Genes (9): EPO EZH2 GDNF H2AX ITPR1 MAPT PPIA SMPD1 TNNT2
Column: 41598_2024_82233_MOESM1_ESM.pdf-26-DAPK3

Genes (9): CD4 EGFR FLNC GHRL IL18R1 IL5 IL6R OPTN STAC3
Column: 41598_2024_82233_MOESM1_ESM.pdf-26-LINC01_672

Genes (10): ACE2 AKT1 ATF6 CASP9 DPEP1 EGFR NOS1 NOS2 PKN2 PYDC2
Column: 41598_2024_82233_MOESM1_ESM.pdf-26-APAF1

Genes (10): BMP4 F5 GDF15 HP IL9 INS ITGAL NTRK1 PTPN11 TOP1
Column: 41598_2024_82233_MOESM1_ESM.pdf-27-SPP1

Genes (11): ARID1A ATRX DPP4 HSPD1 ITGA6 ITGAV SELP TH TJP1 VCP VDR
Column: 41598_2024_82233_MOESM1_ESM.pdf-27-SELL

Genes (12): ALOX5 BMF DSG2 ERBB3 FHIT IL24 NPM1 PRKCE PRKCI PTPA SPP1 TLR3
Column: 41598_2024_82233_MOESM1_ESM.pdf-27-MAP3K_7

Genes (10): CAT CXCL10 EPO GSDME IL11 KITLG NTRK1 PIK3CA PRF1 TLR3
Column: 41598_2024_82233_MOESM1_ESM.pdf-27-CPT2

Genes (8): ALOX5 ANXA1 CREB1 FGFR3 LYN MET ODC1 ULK1
Column: 41598_2024_82233_MOESM1_ESM.pdf-28-TIMP3

Genes (11): CCL3 CCR7 CD79B FANCD2 GATA4 HSPG2 IL12B MYLK NANOG NES PARD3
Column: 41598_2024_82233_MOESM1_ESM.pdf-28-SOD2

Genes (11): CADM3 CHEK1 FGFR1 FOXP3 MFN2 RET RPS3 SHC1 SPHK1 STIM1 TCN1
Column: 41598_2024_82233_MOESM1_ESM.pdf-28-STK11

Genes (11): APOL1 C4A HP IL6ST NHP2 PARN PROC RUNX2 SPP1 UBC VDR
Column: 41598_2024_82233_MOESM1_ESM.pdf-28-TIMP3_1

Genes (7): BECN1 CD14 GSTO1 IRAK3 MELK NFS1 TLR9
Column: 41598_2024_82233_MOESM1_ESM.pdf-28-IFIH1

Genes (10): BEX3 FOXP3 ITGAM KAT5 KITLG OLR1 PI3 RAC1 RET VIM
Column: 41598_2024_82233_MOESM1_ESM.pdf-29-TMBIM_4

Genes (11): AFP CD70 CXADR EGR1 ETS1 FUS HLA-C MUC4 SHC1 TF TOP2A
Column: 41598_2024_82233_MOESM1_ESM.pdf-29-PSAP

Genes (11): CD27 CSF2 GAPDH GJA1 IER3IP1 JAK1 JAK3 LCK MADD PDCD4 RAC1
Column: 41598_2024_82233_MOESM1_ESM.pdf-29-ATP1A1

Genes (10): APOB CASP7 CXCR3 DKC1 HLA-C KRT18 MIF NOP10 PROS1 SMPD1
Column: 41598_2024_82233_MOESM1_ESM.pdf-29-BRAF

Genes (8): ASIC1 ATG7 CDC37 ERP44 IL13 IL18BP PANX1 USP24
Column: 41598_2024_82233_MOESM1_ESM.pdf-29-RAB5_A

Genes (10): ABCC1 BAG6 EGR1 GCG IFIH1 LTBR NFKB2 PRKCZ UNC5A VCAM1
Column: 41598_2024_82233_MOESM1_ESM.pdf-30-PLG

Genes (10): BMP4 CIITA CYP1A1 JAK1 KRT8 NOTCH2 NRG1 TBK1 TNFRSF8 TRAF6
Column: 41598_2024_82233_MOESM1_ESM.pdf-30-MBP

Genes (10): CDKN3 F9 GDF15 GSN MKI67 NTRK1 NUPR1 SNCA TOP1 VIM
Column: 41598_2024_82233_MOESM1_ESM.pdf-30-CTSB

Genes (9): CCL4 HSPA1A IRS1 MATN3 MT-CO1 NFE2L2 PSTPIP1 SLC2A1 TYK2
Column: 41598_2024_82233_MOESM1_ESM.pdf-30-KRAS

Genes (8): ATG3 BST2 GPER1 IL27 LYST NCR1 VPS28 VPS4B
Column: 41598_2024_82233_MOESM1_ESM.pdf-30-TRPM_2

Genes (10): ACHE BMP2 CSF3 DUSP19 FGFR2 MKI67 MLKL PTK2B SOCS3 THBS1
Column: 41598_2024_82233_MOESM1_ESM.pdf-31-EIF2S1

Genes (12): BMI1 CD47 CD55 CTNNA1 CXCR3 ELANE EPAS1 GNAS ITGAM NEDD9 NUMA1 TIMP1
Column: 41598_2024_82233_MOESM1_ESM.pdf-31-GRP

Genes (7): ATF2 BAG1 CAV1 ERN1 FLT3 ICAM1 TRAF6
Column: 41598_2024_82233_MOESM1_ESM.pdf-31-MYBPC_3

Genes (7): CCR1 LBP NLRP3 POLG2 SELL TGFA TRPS1
Column: 41598_2024_82233_MOESM1_ESM.pdf-31-WNT5A

Genes (12): CCND3 CXCL1 FAIM FASN HSP90AA1 IL7 MAPT NLRP3 PDPK1 PSEN1 SUMO1 TIMP1
Column: 41598_2024_82233_MOESM1_ESM.pdf-32-XBP1

Genes (13): BCAP31 CALCA F3 FGF1 HLA-DPB1 IL4R IRF4 MAP2 NFATC1 NFATC2 PDX1 PNP SEMA3A
Column: 41598_2024_82233_MOESM1_ESM.pdf-32-SCN4A

Genes (12): CNPY2 EIF5A F2 FGF2 IKBKG KDR MYH6 NDRG1 PIM1 PKP2 TRAF3 UACA
Column: 41598_2024_82233_MOESM1_ESM.pdf-32-TNNI3

Genes (12): CREB1 FOS HAVCR1 IFNA2 MMP12 MMP13 MT-ND6 MTHFR MYD88 PRKN PROK2 THSD4
Column: 41598_2024_82233_MOESM1_ESM.pdf-32-VWF

Genes (8): F9 FCMR HSPA8 MEF2A MYCN SIAH1 SYK TGFA
Column: 41598_2024_82233_MOESM1_ESM.pdf-33-MIR223

Genes (12): BGLAP CD33 CD46 CHAT CR1 ITGA2 KLF4 NLRP3 PARK7 PRKCB PTHLH PVR
Column: 41598_2024_82233_MOESM1_ESM.pdf-33-CXCL10

Genes (9): ADA2 BIRC5 CCL11 CTC1 IL32 PIK3CG POMC PPARA SH2D1A
Column: 41598_2024_82233_MOESM1_ESM.pdf-33-TREX1

Genes (11): ACE CD80 DEDD2 FGFR1 IRS1 MALT1 NOX4 PLAUR RHOA SMAD7 STAT5B
Column: 41598_2024_82233_MOESM1_ESM.pdf-34-NUMA1

Genes (13): ADAM10 ANPEP ATR BECN1 CA9 CD38 CD69 CYP2A6 FCGR2B HFE MIF PDPN PLA2G6
Column: 41598_2024_82233_MOESM1_ESM.pdf-34-NTRK3

Genes (12): ACHE BAG6 CCL2 CDK6 CRADD LAMP2 MDM4 NOS3 PTPN13 TAF6 XBP1 YY1
Column: 41598_2024_82233_MOESM1_ESM.pdf-34-ACIN1

Genes (10): CASP2 CASP5 DNM1L F10 MYC OLR1 SP1 SRC TONSL USB1
Column: 41598_2024_82233_MOESM1_ESM.pdf-34-GAPDH

Genes (11): CYLD DDX3X EDN1 GDNF ITK LCN2 PAK1 PRDX2 SFPQ SFRP2 SMPD2
Column: 41598_2024_82233_MOESM1_ESM.pdf-35-BCL2L1

Genes (11): AHR CD59 GLB1 HBG1 IDO1 IFNB1 KIR2DL3 LGALS1 NEUROD1 TRD XRCC5
Column: 41598_2024_82233_MOESM1_ESM.pdf-35-LEPR

Genes (9): BMP6 BNIP3L CAST CD40LG HGF HSPD1 NKX2-5 STK24 SUMO1
Column: 41598_2024_82233_MOESM1_ESM.pdf-35-PPM1D

Genes (12): AGER CD36 CXCL5 F8 HTT IFI6 ITGAV NRG1 NTRK2 P2RX7 SMAD2 TRAF5
Column: 41598_2024_82233_MOESM1_ESM.pdf-36-GSTP1

Genes (13): CASP6 CD14 CD68 CP GRN H2AX HSPA8 ITGA2B KIR2DL1 NECTIN1 RPS27A SMN1 TXN
Column: 41598_2024_82233_MOESM1_ESM.pdf-36-F5

Genes (12): ACP5 AGER APOA1 BMP7 ENG IBSP IRAK1 ITGAM LIF LPL PTGDR THBS1
Column: 41598_2024_82233_MOESM1_ESM.pdf-36-CD8A

Genes (12): ATG14 CCR5 F2R LEP NRP1 PHLPP1 PRKCQ PROC S100A9 SET SKP2 SPTAN1
Column: 41598_2024_82233_MOESM1_ESM.pdf-37-CBL

Genes (11): AREG BRD4 COL2A1 IL11 MMP3 MYL2 NT5E PSCA RIPK3 VTCN1 XRCC6
Column: 41598_2024_82233_MOESM1_ESM.pdf-37-TTR

Genes (14): CAPN2 CASP8 CD69 CTLA4 F5 GTF3A IKBKG JAG1 LRP2 MAPK8 MLH1 PRKCB SOCS3 TIMP1
Column: 41598_2024_82233_MOESM1_ESM.pdf-37-BMP4

Genes (9): ALOX5 BPI EGR1 ITGB2 MBL2 MET MMP8 OGA PTH
Column: 41598_2024_82233_MOESM1_ESM.pdf-37-ARSB

Genes (8): APEX1 IAPP IGF2 IL4R ITGB1 MYH6 PRKAA2 PRNP
Column: 41598_2024_82233_MOESM1_ESM.pdf-38-DAB2IP

Genes (11): ALPP C3 CD22 CD99 EIF2AK3 ELN FGFR4 MYH9 PLAT TGM2 TLR7
Column: 41598_2024_82233_MOESM1_ESM.pdf-38-CALM3

Genes (8): DAPK2 FASN FGFR2 GDAP1 MMP2 PCSK9 PRKD1 SOS1
Column: 41598_2024_82233_MOESM1_ESM.pdf-38-KAT5

Genes (7): AFP CCL20 CDH23 CYLD DVL3 EXT1 RB1
Column: 41598_2024_82233_MOESM1_ESM.pdf-38-RIGI

Genes (6): CAPN1 G0S2 NOS1 OCA2 PPARA ROCK1
Column: 41598_2024_82233_MOESM1_ESM.pdf-39-PRKDC

Genes (8): AGER ANXA1 ANXA2 APOB LTA POLE RHD VIP
Column: 41598_2024_82233_MOESM1_ESM.pdf-39-ANTXR2

Genes (7): ACVR1 DES IRS1 MYL3 NQO1 S100A9 VWF
Column: 41598_2024_82233_MOESM1_ESM.pdf-39-OPTN

Genes (7): BAG4 CDKN3 FABP1 IL33 IL7 MMP14 PRL
Column: 41598_2024_82233_MOESM1_ESM.pdf-39-SIL1

Genes (6): APOD FN1 GAPDH KIF11 MKI67 ROR2
Column: 41598_2024_82233_MOESM1_ESM.pdf-40-Name

Genes (14): ACTA2 APOE C1QA CA9 CD2 CD3D CD3E COL1A1 COXFA4L2 IL7R PAX2 PAX8 PDGFRB RGS5
Column: 41598_2024_82233_MOESM1_ESM.pdf-41-Cell_marker

Genes (16): APOBEC3A CD14 CD1C CD1E CD34 CLEC10A CPA3 FCER1A FCN1 MS4A2 PECAM1 S100A8 S100A9 TPSAB1 TPSB2 VWF
Column: 41598_2024_82233_MOESM1_ESM.pdf-42-C1QB

Genes (7): CCL5 CD79A GNLY JCHAIN KLRD1 MS4A1 NKG7
Column: 41598_2024_82233_MOESM1_ESM.pdf-43-PLVAP

Genes (14): AKR1B10 CCL20 CXCL1 CXCL3 DUOX2 DUOXA2 LCN2 MMP12 MUC5AC PI3 PIGR RHOV S100P TFF1
Column: 41598_2024_82233_MOESM1_ESM.pdf-44-Probe

Genes (16): CDC20 CDH1 KRT19 MUC1 MUC13 MUC5B MUCL3 PBK PDZK1IP1 PRSS3 PSCA S100A14 SFN TFF2 TMEM45B ZC3H12A
Column: 41598_2024_82233_MOESM1_ESM.pdf-45-AGR2

Genes (16): AREG CKS2 COXFA4L3 CXCL2 CXCL5 CXCL8 FGFBP1 GKN1 GRB7 MAL2 PHLDA2 PRR15L RRM2 SGPP2 TOP2A ZWINT
Column: 41598_2024_82233_MOESM1_ESM.pdf-46-CA2

Genes (16): ARHGEF16 ASF1B CCL28 CCNA2 CDCA8 CEACAM7 DHCR24 HK2 LAD1 MMP3 PHGR1 S100A7 TFRC TRIM15 UBE2C UBE2T
Column: 41598_2024_82233_MOESM1_ESM.pdf-47-PSAT1

Genes (16): AGR3 AURKA BIK BIRC5 BPIFB1 CDK1 EPCAM GKN2 ITPKA MELK MYBL2 NMU RAB25 TC2N TK1 TSPAN1
Column: 41598_2024_82233_MOESM1_ESM.pdf-48-CA9

Genes (16): AKR7A3 CCNB1 CDC6 CDT1 ERBB2 FA2H GALNT3 ID1 IQANK1 KRT18 MAD2L1 MST1R PLEK2 RECQL4 SAPCD2 SLPI
Column: 41598_2024_82233_MOESM1_ESM.pdf-49-PKP3

Genes (16): CDS1 ECT2 ELF3 EPN3 ESRP2 GPA33 GSDMB KRT8 LRG1 MIEN1 PLK1 PLS1 PRSS8 SLC6A14 SPINT1 TPX2
Column: 41598_2024_82233_MOESM1_ESM.pdf-50-CDH17

Genes (16): AURKB BSPRY CAPN8 CRACR2B DEFB1 ESRP1 GALE GCNT3 KIF2C NCAPG PROM2 PTPRH PTTG1 SACK1H SKA3 TMEM125
Column: 41598_2024_82233_MOESM1_ESM.pdf-51-C9orf152

Genes (16): ABHD17C CHMP4C DEGS2 EFNA3 EHF EPS8L1 HJURP HMGA1 JUP KRTCAP3 POF1B RBM47 SLC67A1 SMPD3 TROAP VSIG1
Column: 41598_2024_82233_MOESM1_ESM.pdf-52-ATP10B

Genes (16): ANLN BRI3BP CCNB2 CDC45 CDCA5 CEP55 CORO2A EBP EPHA2 HMMR HSPE1 KLF5 KPNA2 PYCR1 SCD TMEM54
Column: 41598_2024_82233_MOESM1_ESM.pdf-53-FUT2

Genes (16): CDCP1 CEACAM5 CLDN7 KDF1 KRT13 LIPH OVOL1 PCLAF PPP1R1B S100A9 SDC1 SLC44A4 SPAG5 TJP3 TMEM97 TRIP13
Column: 41598_2024_82233_MOESM1_ESM.pdf-54-RASSF7

Genes (16): AP1M2 BAIAP2L1 C1orf210 CENPM DLGAP5 ELMO3 ENTPD8 HOOK1 IDH1 KIF18B MAP7 NEK2 PCSK9 ST14 ST6GALNAC1 TMPRSS4
Column: 41598_2024_82233_MOESM1_ESM.pdf-55-CMTM8

Genes (16): B3GNT3 BAIAP2L2 BUB1 CDC50B CDCA7 F2RL1 FOXM1 HSPD1 IL1RN KRT16 MCM4 NME1 SAA1 SLC25A10 SMAGP TFF3
Column: 41598_2024_82233_MOESM1_ESM.pdf-56-SLC27A2

Genes (16): ATP1B1 CDC42BPG CENPA CENPX CYSTM1 DHCR7 DSG2 IL1B INAVA KIF11 MKI67 POC1A SDCBP2 SERPINB5 TSPAN13 TST
Column: 41598_2024_82233_MOESM1_ESM.pdf-57-RAD51AP1

Genes (16): BUB1B DES E2F1 EPS8L3 ERO1A GINS2 MRPL12 MYB MYH11 PRSS2 RASEF REEP6 RPL22L1 SLC7A11 TMEM141 TRIB3
Column: 41598_2024_82233_MOESM1_ESM.pdf-58-IQGAP3

Genes (16): ACTG2 APOD C7 CNN1 FLNC HSPB7 LMOD1 MGP OGN PRELP SFRP2 SFRP4 SYNM SYNPO2 TAGLN THBS4
Column: 41598_2024_82233_MOESM1_ESM.pdf-59-HSPB6

Genes (16): ACTA2 AOC3 BARX1 CCDC80 CHRDL2 DPYSL3 FHL1 GREM1 MFAP4 MYLK PLN PTGIS SMOC2 SPARCL1 SPON1 TNS1
Column: 41598_2024_82233_MOESM1_ESM.pdf-60-MYL9

Genes (16): ACKR1 ASPN CALD1 COL14A1 CPXM2 FBLN1 FLNA HAND2 HSPB8 MRGPRF PGM5 PRUNE2 RBPMS2 SFRP1 SORBS1 TACR2
Column: 41598_2024_82233_MOESM1_ESM.pdf-61-ECRG4

Genes (16): CCL19 CHRDL1 COL8A1 CYP1B1 EFEMP1 ELN FNDC1 IRAG1 ISLR PDLIM3 PLIN4 PPP1R12B RGMA SOD3 SSC5D TPM2
Column: 41598_2024_82233_MOESM1_ESM.pdf-62-PODN

Genes (16): ANGPTL1 CCL21 CLIP3 CPE CRYAB DCN DDR2 FRZB GAS1 KCNMB1 MFAP5 NEXN OMD THBS2 TNC ZCCHC24
Column: 41598_2024_82233_MOESM1_ESM.pdf-63-MSRB3

Genes (16): ABI3BP ADCY5 BOC CILP CYBRD1 DACT3 EMILIN1 GUCY1A1 IGFBP4 IGFBP5 JPH2 MAP1B NDN NIBAN1 SERPINF1 SRPX
Column: 41598_2024_82233_MOESM1_ESM.pdf-64-FBLN2

Genes (16): A2M AEBP1 AKAP12 C1S C3 CAVIN1 CPED1 FERMT2 LIMS2 LTBP1 MXRA8 PI16 PPP1R14A SIX2 SPOCK1 TUBA1A
Column: 41598_2024_82233_MOESM1_ESM.pdf-65-CACNA1H

Genes (16): CASQ2 CAVIN2 CLMP COL3A1 COL6A2 FBLN5 FBN1 FGF7 FN1 MN1 PDZRN3 RCAN2 SVIL TGFB1I1 THBS1 TIMP3
Column: 41598_2024_82233_MOESM1_ESM.pdf-66-LUM

Genes (16): ANGPTL2 BGN C1R FBXO32 INMT ISM1 KANK2 NGFR OLFML3 PALLD PDK4 PSD SERPING1 SULF1 TMEM47 TNXB
Column: 41598_2024_82233_MOESM1_ESM.pdf-67-ITGA7

Genes (16): ANTXR1 CCDC69 COL10A1 FOXF1 FSTL1 HEYL IGFBP7 LHFPL6 MAP1A OLFML2B PLXDC2 RAI2 ROR2 TMEM119 TSPAN2 ZEB1
Column: 41598_2024_82233_MOESM1_ESM.pdf-68-CXCL12

Genes (16): ADH1B ASB2 C11orf96 C14orf132 CES1 CFL2 COMP F13A1 FGL2 GUCY1B1 MYOCD NR2F1 PALM RERG SGCA SMTN
Column: 41598_2024_82233_MOESM1_ESM.pdf-69-CSRP1

Genes (16): ADAM33 ATP1A2 GEM GGT5 GNAO1 IGFBP6 JAM3 LRRC32 MMP2 NCS1 NTN1 PRIMA1 RNF150 SLIT2 SLIT3 TIMP2
Column: 41598_2024_82233_MOESM1_ESM.pdf-70-GREM2

Genes (16): ABCC9 ADGRA2 CAV1 CBX6 CDH11 COL1A2 COL6A3 CST2 DNAJB5 EPHA3 FABP4 GYPC MOXD1 SCARA3 SCARF2 SELP
Column: 41598_2024_82233_MOESM1_ESM.pdf-71-RSPO3

Genes (16): AHNAK2 AMOTL1 ANXA6 ATP2B4 ATP8B2 CAP2 COL8A2 FGFR1 FILIP1L JAM2 MEOX2 MXRA7 SHISA3 SPEG STON1 SYT11
Column: 41598_2024_82233_MOESM1_ESM.pdf-72-EDNRA

Genes (9): ADAMTS8 CLU CYS1 EHD2 HTRA3 KCNMA1 LTBP2 PTN SELENOM
Column: 41598_2024_82233_MOESM1_ESM.pdf-73-CRISPLD2

Genes (14): AGT BBC3 BIRC2 CD274 CTLA4 CYP19A1 F5 GAD1 GPX3 HBB IRGM KIT NOX4 SERPINE1
Column: 41598_2024_82233_MOESM1_ESM.pdf-74-Gene

Genes (15): ABCA1 DHX9 DUSP1 FOS GBP1 GBP5 GFPT2 GPR176 GRID2 PDPN PLOD2 POP1 SERPINE1 TLR2 TXNIP
Column: 41598_2024_82233_MOESM1_ESM.pdf-75-ANXA2

Genes (16): ACYP1 ASAH1 CKMT2 DCK ERBB2 GABARAPL2 GGT5 GLA GLUD2 GSTA2 ME1 NNMT OPLAH POLD3 POLR1A RDH12
Column: 41598_2024_82233_MOESM1_ESM.pdf-76-CXCR4

Genes (16): ABCA6 CACTIN CAMK4 CGB5 CHMP4C CLCF1 CYP19A1 DNAAF3 IFNA14 IFNA4 IFNB1 PI15 PLCL1 PLOD2 UPK1B ZFP36
Column: 41598_2024_82233_MOESM1_ESM.pdf-77-MAPK10

Genes (8): AMBP CFHR4 FBN1 PIAS4 PLA2R1 PRKACA SLCO1A2 STARD4
Column: 41598_2024_82233_MOESM1_ESM.pdf-78-NRARP

Paper: PMC11680692 (part 2 of 2)
